Paper: PMC11835743
Gene lists read by software from the paper's tables and supplementary files (Rummagene). Names were converted to human gene symbols, whatever the organism studied; row order is not kept.

Column: 41380_2024_2732_MOESM9_ESM.docx-0-Unnamed_0
Genes (22): ASCL1, B3GAT1, CD44, CDH19, DLL1, FOXD3, HOXB1, MPZ, NANOG, NEUROD1, NEUROD4, NGFR, PAX7, PHOX2B, PLP1, POU5F1, PRRX1, SNAI1, SOX10, SOX2, SOX9, THY1

Column: 41380_2024_2732_MOESM10_ESM.xlsx-Table_S-Gene_Symbol
Genes (25): AHR, ANXA5, BMP4, BTG3, CDK6, CLU, CREG1, DHCR24, DUSP6, EPHA5, GJA1, GPC3, HMGCR, HTRA1, IFI16, ITPR2, LIMA1, MAP3K5, ME1, PPARGC1A, PYGL, SAMHD1, SMARCA2, SPARC, ZNF217
